Paper: PMC12118864 (part 5 of 10)
Source: Rummagene, which extracts columns of genes from supplementary tables. Genes are given as human symbols even where the study used another organism, and not in the table's order.

Column: pone.0314125.s001.xlsx-S_officinalis-Piperitone; pone.0314125.s001.xlsx-T_vulgaris-Piperitone
Genes (100): POLB, SRD5A1, TRPA1, ACP1, NR1H3, CTSK, ESR2, IDO1, SHBG, FABP3, ALOX5, PTPN2, DRD2, HTR7, NOS2, CTSL, NR1I3, PTPRF, FABP4, PTPN6, DNMT3A, RORA, NR1I2, CTSB, GLI2, ADH1C, CA2, MTNR1B, G6PD, PRKCH, METAP1, MAOB, CDC25A, FABP5, PPARA, PTGES, PPARD, PPARG, NPC1L1, MPO, HSD17B3, TOP1, CA4, TRPV1, GRM5, NR3C2, MAOA, ADORA3, FABP1, BCHE, CYP17A1, POLA1, CTSD, FDFT1, HSD11B2, CCR5, CHRM1, RORC, GLI1, BACE1, TYMS, EPHX2, PTPN11, PLA2G4A, P2RX7, SRD5A2, SCD, FNTA, PTGS1, SIGMAR1, TNF, HSD11B1, CYP51A1, HMGCR, AR, ADH1A, CYP19A1, PDE7A, FAAH, NR3C1, PDE4D, PABPC1, KCNK2, CA1, PGR, PARP1, PLA2G1B, TERT, SLC6A3, CD81, MTNR1A, AKR1B10, CES1, MAPK3, SLC6A4, DRD4, FFAR1, SERPINA6, ESR1, PTPN1

Column: pone.0314125.s001.xlsx-S_officinalis-β-Phellandrene; pone.0314125.s001.xlsx-T_vulgaris-β-Phellandrene; pone.0314125.s001.xlsx-Z_officinale-β-Phellandrene; pone.0314125.s001.xlsx-Peppermint-β-Phellandrene
Genes (71): PPARA, RARB, MAPK14, SLC6A2, PTGS1, SIGMAR1, TERT, ADORA2A, RORA, MAOB, HSD17B3, RORC, CYP19A1, RARG, NR3C2, ADORA3, RARA, ADORA1, NR3C1, RXRA, PPARG, HMGCR, CYP51A1, MAPK1, SRD5A2, AR, SHBG, PTPN1, NPC1L1, ACHE, PPARD, RXRG, TRPV1, GLRA1, FABP5, NR1I2, ESR2, SRD5A1, CNR2, RXRB, SLC6A4, FAAH, SERPINA6, UGT2B7, CYP2C19, NR1I3, LSS, CHRM2, PTPN2, RORB, VDR, CYP17A1, CTSD, SREBF2, SQLE, FABP1, TOP2A, ESR1, PTPN6, CDC25A, ADRA2B, POLB, CNR1, NR1H3, HTR2B, FABP4, FABP3, RBP4, BCHE, TNF, PGR

Column: pone.0314125.s001.xlsx-S_officinalis-Camphre; pone.0314125.s001.xlsx-T_vulgaris-Camphor; pone.0314125.s001.xlsx-T_vulgaris-Camphre; pone.0314125.s001.xlsx-Z_officinale-Camphor
Genes (100): CHRNA3, CYP19A1, HMOX1, KCNK2, PGGT1B, CYP11B2, ADH1C, SIGMAR1, SRD5A1, SRD5A2, PTGER2, FFAR1, SERPINA6, AKR1B10, AR, UGT2B7, CTSB, ACE, SLC6A3, TBXAS1, BRD9, CA1, PPARD, CDC45, FLT3, MTNR1B, DRD2, NOS2, VDR, FABP2, GLI1, KCNA5, PRSS1, IMPDH2, PPARA, EPHX1, CHRM5, CA2, CYP2A6, EPHX2, PTGFR, SLC22A6, PAOX, POLB, HTR7, FABP5, SHBG, PARP1, CTSL, GPBAR1, PARP10, CHRM3, GRM4, NQO2, IDO1, ADH1A, ACHE, HSD17B3, MAOB, CHRM1, GLI2, DRD4, FABP4, PDE7A, P2RX7, MPO, GABBR1, HSD11B2, CHRM2, G6PD, GABRA2, ADH4, ADRA2C, MTNR1A, SLC5A7, CTSK, SIRT2, NR1I3, GABRB3, CES2, MGLL, CTRC, LRRK2, ADH1B, KAT2B, NPC1L1, SLC6A2, HSD11B1, CHRM4, CYP11B1, TYK2, FABP3, FAAH, CES1, CDC25A, NR1H4, GSK3B, TYMS, CHRNA4, CA4

Column: pone.0314125.s001.xlsx-S_officinalis-Nopol; pone.0314125.s001.xlsx-T_vulgaris-Nopol
Genes (100): PTGS1, PGR, SQLE, CYP11B2, RORA, CYP11B1, SHBG, HTR2C, NR3C1, RORC, ACHE, HDAC2, MTNR1B, SLC6A4, CA4, SREBF2, ADRA2C, SLC5A7, FABP1, PTPN2, EPHA4, SCD, PPARD, PTGER2, PABPC1, PTGS2, ADRA1A, ESR1, G6PD, ACP3, CYP2C19, NR3C2, PPARA, IDO1, TYK2, SERPINA6, SHH, AR, PTPN6, FFAR1, PTGER4, LTA4H, UGT2B7, JAK1, EGFR, PTGIR, SLC6A2, JAK2, CD81, AKR1C3, FABP4, PTAFR, PIM1, PIM3, MTNR1A, NPC1L1, CYP17A1, PTPN11, EBP, TRPM8, HMOX1, NR1I3, HMGCR, DRD2, EPHX2, PER2, FABP5, CA1, SLC18A3, NR1H3, BRD3, BCHE, AKR1B10, ESR2, CA2, TYMS, CYP51A1, PTPRF, TRPV3, PRMT3, NR1H2, CYP19A1, DHCR7, BRD2, UTS2R, PLA2G1B, TOP1, ACP1, BRD4, PSEN2, JAK3, PTGER1, GLRA1, LIPA, SIGMAR1, FABP3, TBXAS1, PTPN1, CHRM2, TNKS2

Column: pone.0314125.s001.xlsx-S_officinalis-1-octan-3-ol; pone.0314125.s001.xlsx-S_officinalis-octan-3-ol; pone.0314125.s001.xlsx-T_vulgaris-1-octene_3-ol; pone.0314125.s001.xlsx-Z_officinale-1-octene_3-ol
Genes (99): MAPKAPK2, CYP2C9, ADORA2B, CHRM5, MTNR1A, MGLL, CYP19A1, CA1, TRPV3, NR1H3, UGT2B7, CDK5R1, SCN5A, PTK2, NQO2, CCNE2, MAPK8, PSEN2, NR1I3, MTNR1B, CHRM1, CYP11B2, CHRNA3, TRPM8, KDM1A, CYP11B1, NOS1, AOC3, TYK2, F2RL3, PIM3, OPRM1, LIPA, LTA4H, KCNE1, PGR, JAK3, SLC6A3, KCNA5, TNKS2, ELANE, MAPK1, ADRA1A, AURKA, STK26, CHEK1, JAK1, IGF1R, IDO1, ABCC9, CYP51A1, PTGS1, SIGMAR1, CES1, TYMS, MAP3K14, PTAFR, CA4, ADORA2A, LIPE, KIF11, ADRA2C, NR3C2, CHRM2, CHRM4, EGFR, HSD17B2, STK3, HSD11B1, TNNC1, KDR, RPS6KA5, CA2, CHRM3, ALOX5, CDK1, UTS2R, PYGL, HRH3, DRD4, OPRK1, SCN9A, ACP3, PARP1, AR, KCNJ11, BACE1, DHODH, DRD2, INSR, JAK2, FGFR1, CASP1, LRRK2, OPRD1, HMOX1, NOS2, PIM1, CYP2C19

Column: pone.0314125.s001.xlsx-S_officinalis-α-Campholenol; pone.0314125.s001.xlsx-T_vulgaris-α-Campholenol; pone.0314125.s001.xlsx-Z_officinale-α-Campholenol; pone.0314125.s001.xlsx-Peppermint-α-Campholenol
Genes (100): SCN9A, TRPM8, EGFR, LRRK2, PSEN2, CYP19A1, DRD2, CHRM2, ATP12A, ICMT, PTPN1, PRMT3, SRD5A1, JAK3, BCHE, PRKCE, SHBG, PTPN6, RASGRP1, AKR1C3, RORA, PREP, FFAR1, TYMS, NR1H2, CNR1, HMOX1, ACP1, KCNH2, PABPC1, AR, PTAFR, CHRM4, PLA2G1B, JAK1, SIGMAR1, FABP4, FABP5, FABP3, SLC6A4, AKR1B10, PPARA, CA2, MAP3K14, TRPV3, TOP1, OPRM1, PRKCB, FAAH, CYP11B1, CYP11B2, PIM1, PRKCQ, HSD17B2, PER2, PRKCD, LTA4H, LIPA, JAK2, PRKCG, NPC1L1, TERT, ESR2, FABP1, EPHX2, HDAC2, SQLE, PTGER1, RORC, SCD, CHRM1, MAPK1, SCN5A, SREBF2, SLC5A7, EPHA4, CA1, PTPN11, PTGS1, HMGCR, TYK2, CA4, PTPN2, CYP51A1, PIM3, CDC25B, CYP2C19, NR1I3, PTGER2, ESR1, CYP17A1, PTPRF, NR1H3, SLC18A3, ACHE, CHRM5, PPARD, STK3, HSD17B3, SLC6A2

Column: pone.0314125.s001.xlsx-S_officinalis-β-Thujone; pone.0314125.s001.xlsx-T_vulgaris-β-Thujone; pone.0314125.s001.xlsx-Z_officinale-β-Thujone
Genes (97): SLC6A3, HTR7, CTSB, SIRT2, CHRM3, EPHX2, SHBG, CA1, ADH1A, TLR9, GABBR1, P2RX7, PTGS2, CTSS, IMPDH2, PREP, CHRM2, UTS2R, MMP13, CA5A, AKR1B10, NR1I3, ADH1C, CA2, GABRB3, NPC1L1, UGT2B7, MGLL, GLI1, G6PD, EPHX1, PIN1, MAOB, GPBAR1, SLC5A7, TPO, CHRM4, SLC6A2, NR1H4, MTNR1A, CES2, CHRM5, AR, SERPINA6, LRRK2, TBXAS1, CYP19A1, FLT3, HSD11B2, CA4, SIGMAR1, TNKS2, ACE, IDO1, PABPC1, MPO, VDR, HMOX1, NOS2, ALOX15, POLB, PARP10, NQO2, ADH4, GABRA2, HSD17B3, GLI2, PARP1, SLC6A4, KAT2B, MMP8, TYMS, CTSC, GSK3B, HTR2B, CES1, SRD5A2, MAOA, ALOX12, KCNA5, ACHE, HSD11B1, ADH1B, CHRM1, MMP1, PDE7A, CTSL, ALOX5, MTNR1B, PTPRF, KCNK2, GRM5, GABRG2, PAOX, CTSK, DRD4, SRD5A1

Column: pone.0314125.s001.xlsx-S_officinalis-E-Isocitral
Genes (98): MMP13, DRD2, AR, IKBKB, ADH4, HSD11B1, SLC6A3, HTR2C, PARP2, IDO1, SLC5A7, ABCG2, HDAC1, CTSL, CYP2C19, NQO2, HDAC6, HMOX1, CHRM3, CTSK, SELE, ALOX5, NR3C1, ALOX15, PTK2B, PTGS2, PGR, CHRM2, CA1, CNR2, EPHX2, SRD5A2, EPHX1, JAK1, CHRM5, TDO2, MTNR1A, FABP3, FAAH, CA9, MTNR1B, CYP2A6, SLC6A4, MCL1, CHRNA4, GSR, PTPRC, ACE, CHRM1, SLC6A2, CDC25B, SRD5A1, CA7, TERT, MAOB, HSPA1A, CA2, TGM2, P2RX7, NOTUM, GABRB3, NOS2, MAOA, ICAM1, PSEN2, ADH1A, TYMS, TRPA1, SIGMAR1, CHRM4, CYP17A1, CA3, CA14, TYMP, HLCS, CA12, ADH1B, PTPRF, PTPN2, ALDH1A1, ADH1C, TTR, MGLL, NR4A1, PARP1, SIRT2, PSMB5, PTPN1, MMP1, GRM5, ADH7, ALOX12, DRD4, TPO, CTSB, JAK2, IMPDH2, MPO

Column: pone.0314125.s001.xlsx-S_officinalis-Citronellal; pone.0314125.s001.xlsx-T_vulgaris-Citronellal; pone.0314125.s001.xlsx-Z_officinale-Citronellal
Genes (98): DBF4, HLCS, ALDH1A1, PDE7A, CTSC, JAK1, PSMB5, CNR1, F13A1, FABP4, PTGS1, PRSS1, CHEK1, IMPDH2, CHRM3, HDAC6, ACE, CYP17A1, ADH1C, CHRM5, CYP11B1, GSR, DRD4, PIN1, HMOX1, CA12, CTSL, EPHX2, HDAC1, PGR, CTSD, CACNA1B, CYP11B2, KAT2B, PTPN6, PTPN2, SCN2A, ABCG2, MTNR1A, NQO2, TRPA1, FAAH, SRD5A1, CYP19A1, ADH1B, CYP2A6, TRPV1, PARP2, MMP1, CHRM4, ALOX12, FABP1, ADH7, TERT, PTPN1, PPARG, AKR1C3, MAOB, P2RX7, SRD5A2, HTR2A, CHRM1, AR, GABRA2, EPHX1, GRM5, MMP13, AHR, GABRG2, TGM2, TTR, NR1I3, MTNR1B, PARP1, DRD2, CTSB, ALOX15, F2, TDO2, MAOA, MMP8, FABP5, CTSK, GABRB3, CCND1, PSEN2, PPARD, ADH4, SIGMAR1, FABP3, IKBKB, PTPRC, TYMS, ADH1A, JAK2, HTR2C, PPARA, SIRT2

Column: pone.0314125.s001.xlsx-S_officinalis-Calarene; pone.0314125.s001.xlsx-Peppermint-Calarene
Genes (89): NR1I3, RARG, NOS2, CYP51A1, CHRM2, NR3C2, CYP17A1, FFAR1, DHCR7, SHBG, ESR2, AKR1B10, PTGS2, PTGES, PTPN1, HSD11B2, PTPN6, RARB, FABP3, SLC6A2, CDC25A, HMGCR, MAOB, CES2, PPARD, UGT2B7, CXCR3, CNR1, HSD17B3, ACHE, PTPRF, POLB, SLC6A4, RORA, ESR1, PLA2G1B, PTPN2, G6PD, TRPA1, CD81, CTSD, CNR2, NR3C1, PDE4D, FABP5, TRPV1, HSD11B1, SLC6A3, TOP1, TERT, RARA, RORC, PGR, CYP2C19, CYP19A1, SERPINA6, HIF1A, NR1H2, MAPK3, CES1, BCHE, SCD, PPARG, AR, NR1H3, ADORA3, NR1I2, RXRA, PREP, SIGMAR1, NPC1L1, PPARA, CDC25B, SRD5A1, FAAH, FABP1, RBP4, SRD5A2, PTGS1, FABP4, LSS, SQLE, PRKCH, SREBF2, ACP1, CCR5, ALOX5, BACE1, PTPN11

Column: pone.0314125.s001.xlsx-S_officinalis-Caryophylla-4_8-diene-5-o; pone.0314125.s001.xlsx-T_vulgaris-Caryophylla-4_8-diene-5-o; pone.0314125.s001.xlsx-Z_officinale-Caryophylla-4_8-diene-5-o
Genes (100): SLC6A3, PARP1, NPY5R, CHRM4, SLC6A4, GCGR, GRM5, PRKCQ, JAK1, PIK3CA, SLC18A3, MAPK8, FLT3, EPHX1, NR3C2, PIK3CG, PIK3CB, NR1I3, C5AR1, CDK8, PRKCD, TRPV1, CYP19A1, ABHD6, BACE1, EIF2AK1, BRS3, NR3C1, CHRM5, DRD2, BRD3, HIF1A, RASGRP1, PRKCG, KCNA3, CYP11B2, PRKCA, CLK4, CYP11B1, CHRM3, HMOX1, LRRK2, HSD17B3, SLC10A2, PIM1, CHRM1, PGGT1B, TRPV3, ADRA1A, OPRK1, BRD2, MTNR1A, OXTR, KIT, KCNA5, AR, NR1H3, SCN9A, PRKCB, CASR, PGR, PSEN2, PIM3, EPHA4, PRKDC, PER2, IDO1, NQO2, JAK2, HRH3, ALOX5, KDR, UGT2B7, HSD17B2, PABPC1, METAP2, MMP13, KCNH2, PIK3CD, SIGMAR1, HSD11B1, EPHX2, STK3, LIPA, MTNR1B, BRD4, PTPN22, GRIA2, CCNE2, P2RX7, PRKCH, PTGS1, OPRD1, CNR2, SCN5A, PRKCE, NOS1, ICMT, SERPINA6, MAPK14

Column: pone.0314125.s001.xlsx-S_officinalis-T-Cadinol
Genes (99): CDC25A, HMGCR, ATP12A, NR3C1, PIK3CA, BCHE, FFAR1, HIF1A, SLC6A3, SREBF2, BRD2, LSS, KCNA5, PPARD, RORA, PDE4D, NR1H2, PABPC1, ACHE, PTPN11, SLC10A2, PPARG, NR1I3, DHCR7, OPRD1, CHRM3, GLRA1, ABHD6, ICMT, CYP2C19, SHBG, PPARA, NPY5R, PGR, TOP2A, LTB4R, HSD11B1, P2RX7, CYP17A1, PTPN1, LIPA, CA4, NOS2, UGT2B7, EPHX2, FABP4, PER2, SLC6A2, TRPM8, NR3C2, CA1, AKR1B10, MTNR1A, PREP, PTPN2, SLC6A4, ACP1, FABP1, G6PD, CDC25B, PIK3CB, RASGRP3, C5AR1, CHRM2, NR1H3, CYP19A1, POLB, OPRK1, PLA2G1B, PTPRF, TBXAS1, FABP3, PTPN6, AR, PTGES, PTGS2, CYP51A1, SQLE, CA2, NPC1L1, PTGER2, PTGS1, TERT, PSEN2, IDO1, SLC18A3, RORC, ESR2, ESR1, EIF2AK1, BRD4, TOP1, SCD, CD81, BRD3, FABP5, CES2, OXTR, SERPINA6

Column: pone.0314125.s001.xlsx-S_officinalis-β-Selinenol
Genes (99): NPY5R, PRKCD, TRPV1, NR1H3, SLC6A2, SLC10A2, SREBF2, AKR1B10, BCHE, PRKCQ, CYP2C19, CHRM4, SQLE, NPC1L1, CLK4, KDR, CYP17A1, CCR1, JAK1, HSD17B2, CHRM3, NOS1, PRKCA, PRKCG, CYP51A1, HRH3, KCNH2, AR, CDC25B, ESR1, EIF2AK1, BRD4, ESR2, PIK3CD, PIK3CB, C5AR1, CYP11B2, SHH, PIK3CA, EZH2, PGGT1B, PTGS1, SHBG, PIK3CG, IL6ST, OXTR, SCN5A, ACHE, EPHX2, TYK2, SLC18A3, OPRK1, HSD11B1, AKR1C3, CHRM2, GCGR, PRKCE, GRM5, LIPE, P2RX7, ABHD6, PABPC1, CHRM5, CDK8, PSEN2, CA1, ICMT, CYP19A1, UGT2B7, CA4, CHRM1, OPRD1, LIPA, MTNR1B, CNR2, PRKDC, KCNA3, KCNA5, NR1I3, CDC25A, PER2, ATP12A, GABBR2, PTPN22, HMGCR, JAK3, SLC6A4, RASGRP1, PTPN1, PRKCB, CYP11B1, JAK2, TRPM8, SCN9A, LRRK2, TRPV3, MTNR1A, CA2, MMP13

Column: pone.0314125.s001.xlsx-S_officinalis-p-Cymenene; pone.0314125.s001.xlsx-T_vulgaris-p-cymene; pone.0314125.s001.xlsx-T_vulgaris-p-Cymenene; pone.0314125.s001.xlsx-Z_officinale-p-cymene; pone.0314125.s001.xlsx-Z_officinale-p-Cymenene
Genes (83): HSD17B1, ESR1, HDAC1, ACHE, CNR1, KCNN4, HRH1, CHRM2, ALB, MAOA, GABRA1, SLC18A2, CYP2C19, PTGS2, HTR3A, CES2, S1PR4, CYP2C9, KDM1A, CES1, TYR, CYP2D6, HTR2C, HTR1B, ADRB3, ADRA2B, ADRA2C, ESR2, S1PR3, SPHK2, CA4, ADRA2A, PPARA, CA2, SLC6A2, ADRA1A, CYP2A6, CHRM3, GABRB3, FAAH, CHRM1, MAOB, NOS1, AR, PTGS1, TAAR1, ANPEP, IDO1, PLAU, S1PR5, CYP1A2, CACNA2D1, CXCL8, ADORA3, FABP4, ESRRG, SIGMAR1, TRPA1, PNMT, S1PR1, HTR1D, GSK3B, AHR, SLC6A3, SRD5A2, CYP3A4, F2, HTR2A, ALOX5, KCNH2, HTR2B, CNR2, FABP3, CYP19A1, HTR6, IGF1R, SLC22A6, SLC6A4, KIF11, SHBG, TACR2, AOC3, HRH3

Column: pone.0314125.s001.xlsx-S_officinalis-Citronellol; pone.0314125.s001.xlsx-S_officinalis-β-citronellol; pone.0314125.s001.xlsx-T_vulgaris-Citronellol; pone.0314125.s001.xlsx-T_vulgaris-β-citronellol; pone.0314125.s001.xlsx-Z_officinale-Citronellol; and 1 more
Genes (100): PLA2G1B, CCR5, PRKCD, AKR1C3, RORA, POLA1, CA5A, CYP11B2, SCN9A, ESR2, CHRM3, SLC6A2, HMGCR, JAK3, TOP1, GCGR, CDK1, CHRM2, PPARD, CHRM5, FABP4, PTPN1, PIM3, FABP3, PPARA, SHBG, CYP2C9, EDNRA, CYP51A1, CYP2C19, THRB, EGFR, PRKCA, SREBF2, G6PD, GPR88, PRKCE, FABP5, P2RX7, CNR1, GLUL, SLC6A4, EPHX2, GLRA1, NR1H3, SQLE, PRKCB, PER2, MAOA, PREP, RASGRP1, ACP1, CCNB3, BRD4, PRKCQ, PGR, C5AR1, PTGS2, CA6, CHRM4, HSD11B1, POLB, AKR1B10, CYP11B1, CYP17A1, FABP1, VDR, EPHX1, BRS3, ADA, KCNH2, PIM1, PTPN2, CYP19A1, KCNA3, NR1I3, PRKCG, PTPN6, JAK2, FFAR1, SERPINA6, BCHE, CHRNA3, TYK2, GSK3B, CHRM1, AR, UGT2B7, NPC1L1, TERT, ESR1, JAK1, NOS1, GABRB3, TGFBR1, PSEN2, ACHE, SCD, PTGS1, FAAH

Column: pone.0314125.s001.xlsx-S_officinalis-γ-Terpineneol; pone.0314125.s001.xlsx-T_vulgaris-γ-Terpineneol
Genes (100): PTPRF, CHRM4, LRRK2, MTNR1A, JAK1, ADRA2C, SCD, PTPN1, ADRA1A, NR3C2, G6PD, FABP4, UGT2B7, CYP51A1, PTGS1, HMGCR, TOP1, EGFR, PTPN6, AKR1B10, CYP17A1, HSD17B2, KCNA5, BCHE, NR1H4, MAPK1, CA4, FABP1, ICMT, SQLE, GC, JAK3, PTAFR, OPRM1, NR1I3, TRPV3, CA1, DRD2, ACP1, SIGMAR1, BRD4, FFAR1, NR3C1, AR, CDC25B, GLRA1, NR1H3, PRKDC, CYP2C19, PPARD, OPRK1, HMOX1, NPC1L1, SHBG, SCN9A, TRPM8, PSEN2, PTGES, PGR, LIPA, OPRD1, PTPN2, FABP3, SPHK1, CHRM2, CLK4, CYP19A1, SPHK2, SLC6A3, PPARA, HSD11B1, SREBF2, PIM1, SCN5A, ESR1, CD81, ATP12A, TYK2, TYMS, RORA, ACHE, PABPC1, CES2, FABP5, STK3, EPHA4, SLC6A2, PTGS2, LTA4H, JAK2, KCNH2, CA2, PREP, PTPN11, ESR2, LTB4R, PLA2G1B, EIF2AK1, SLC6A4, PIM3

Column: pone.0314125.s001.xlsx-S_officinalis-Pulegone
Genes (100): SIGMAR1, PTGES, PTPRF, RORA, FABP5, FABP1, CTSD, PPARG, SLC6A3, CTSK, TBXAS1, MPO, POLB, CYP19A1, HSD11B1, PTGS2, CTSB, FABP3, FFAR1, SCD, PARP1, CDC25B, CNR2, NR1I2, TRPA1, PGR, HMGCR, CHRM1, HTR7, PDE4D, ESR1, PTPN1, ATP12A, MAOB, PRKCH, HSD17B3, NR3C2, PTPN2, NR3C1, ADORA3, BRD9, HSD11B2, SERPINA6, METAP1, CHRNA3, PTPN6, PPARA, EPHX2, CCR5, CYP17A1, MAPK3, CD81, NR1H3, ADH1C, G6PD, PTGS1, SHBG, EPHX1, NR1I3, UGT2B7, GSK3B, ACP1, PLA2G1B, SAE1, RORC, CDC25A, SRD5A2, ADH1A, DRD2, TERT, TRPV1, AR, PPARD, NR1H4, CYP51A1, CTSL, PTPN11, P2RX7, BACE1, CNR1, FDFT1, AKR1B10, SRD5A1, ESR2, NPC1L1, CHRNA4, MTNR1A, DRD4, LTB4R, GABRB3, TOP1, TYMS, ACE, CES1, MTNR1B, BCHE, FABP4, FAAH, CES2, ALOX5

Column: pone.0314125.s001.xlsx-S_officinalis-α-cubenene
Genes (87): CES2, CHRM2, MAPK3, NR1I3, FABP3, NR1H2, SCD, CYP2C19, NOS2, PTPN1, POLB, ACHE, UGT2B7, NR1I2, FABP1, PRKCH, CDC25B, MAOB, PTPRF, TRPA1, CTSD, PTGES, PPARA, PREP, SREBF2, NR3C2, RORC, G6PD, DHCR7, CYP17A1, CYP51A1, PLA2G1B, FABP4, SERPINA6, NR1H3, PPARG, HIF1A, CD81, SRD5A1, PTPN11, HSD11B1, CXCR3, PTPN2, SLC6A3, PTPN6, PTGS2, HTR2A, SLC6A4, RBP4, SRD5A2, BACE1, TERT, HSD11B2, AR, CNR2, FAAH, CDC25A, SQLE, PTGS1, CYP1A2, MGLL, SIGMAR1, CCR5, LSS, ESR2, NPC1L1, ALOX5, PGR, RORA, HSD17B3, FABP5, ACP1, PPARD, CES1, PDE4D, BCHE, ADORA3, NR3C1, CNR1, TRPV1, SHBG, SLC6A2, PIN1, AKR1B10, ESR1, CYP19A1, HMGCR

Column: pone.0314125.s001.xlsx-S_officinalis-1-octene_3-ol
Genes (98): ACP3, CHRM3, CYP11B2, OPRM1, ABCC9, MAPK1, STK26, UTS2R, ADORA2A, ELANE, SIGMAR1, JAK2, IGF1R, PTK2, FGFR1, PTGS1, CA4, TRPM8, CHRM5, CYP51A1, CYP2C9, MTNR1A, F2RL3, BACE1, INSR, PSEN2, RPS6KA5, MAP3K14, KIF11, NR3C2, CYP11B1, CES1, AR, PARP1, NR1I3, KDR, MAPK8, ADRA1A, PGR, TRPV3, ADRA2C, TYK2, CHRM4, TNNC1, TNKS2, NOS2, CYP2C19, JAK1, CA2, TYMS, MAPKAPK2, DRD2, PIM3, ALOX5, EGFR, AURKA, HRH3, SLC6A3, PYGL, UGT2B7, SCN9A, CHRNA3, PIM1, LIPE, AOC3, LIPA, CA1, JAK3, CHRM2, CDK1, MTNR1B, PTAFR, CHRM1, DRD4, KDM1A, NOS1, DHODH, CYP19A1, NR1H3, MGLL, KCNA5, IDO1, STK3, HSD11B1, OPRK1, LRRK2, KCNJ11, ADORA2B, SCN5A, OPRD1, CASP1, CHEK1, HMOX1, LTA4H, HSD17B2, CCNE2, CDK5R1, NQO2

Column: pone.0314125.s001.xlsx-S_officinalis-Estragole
Genes (99): PARP10, ALDH5A1, SIRT2, USP10, MST1R, ALOX15, CA3, CHEK1, TNKS2, TERT, PDGFRA, NOS1, TYMS, NOS2, QPCT, TGM2, KCNJ5, HDAC8, CA2, PRKCA, EPHX1, HTT, ESR1, MAOB, ESRRG, CHRNA3, IGF1R, CREBBP, CCNB3, MMP13, PDE5A, PRKDC, AR, LIPE, MMP8, USP13, JAK3, TNKS, GRM2, LTA4H, XPO1, PDE9A, ALOX12, MET, LRRK2, KAT2B, FLT3, HPGDS, CYP11B2, ALOX5, NAT1, BRD9, CHRNA4, CTSK, CA13, NUDT1, TYK2, P2RX7, CYP11B1, CALM1, TPO, CTSL, HMOX1, PARP1, ADH1C, PDE7A, ADH1B, JAK1, AURKA, NQO1, NAMPT, ABAT, NOS3, GABRB3, SRD5A1, ACHE, MGLL, ACE, MPO, SLC6A4, JAK2, BCHE, RGS4, CA7, GRM4, KCNK2, HSD17B3, MALT1, ADH1A, CA5B, GRM5, CCNE2, CYP2A6, CDC7, MMP1, GSR, BRPF1, KDR, CCND3

Column: pone.0314125.s001.xlsx-S_officinalis-τ-muurolol; pone.0314125.s001.xlsx-T_vulgaris-τ-muurolol; pone.0314125.s001.xlsx-Z_officinale-τ-muurolol; pone.0314125.s001.xlsx-Peppermint-τ-muurolol
Genes (99): PLA2G7, SQLE, HSD11B1, PTPRF, SCN5A, CHRM2, CA2, POLB, RORA, PIK3CA, PTGS2, SHBG, CDC25A, SLC6A3, NR1I3, PGR, CYP17A1, FFAR1, SREBF2, TERT, G6PD, HMGCR, TBXAS1, CDC25B, KCNA5, HIF1A, ICMT, PIK3CB, CA1, NR1H3, ACP1, PPARA, PER2, GRM5, DHCR7, RASGRP3, FABP1, NR1H2, PPARD, SIGMAR1, NPC1L1, SLC18A3, AKR1B10, PDE4D, ACHE, UGT2B7, BCHE, NPY5R, SERPINA6, EIF2AK1, CHRM3, FABP5, CD81, PTPN11, SRD5A2, AR, SCD, TOP1, PTPN1, GLRA1, PTGES, PTGS1, FABP4, PTGER2, PTPN6, CYP19A1, PPARG, CYP51A1, ESR2, PREP, ATP12A, PLA2G1B, OXTR, PABPC1, FABP3, CA4, LTB4R, TRPV3, LSS, SCN9A, CYP2C19, IDO1, CES2, SPHK2, ESR1, SLC10A2, HRH3, RORC, NR3C2, TOP2A, SLC6A2, TRPM8, NR3C1, PSEN2, NOS2, SPHK1, SLC6A4, PTPN2, ABHD6

Column: pone.0314125.s001.xlsx-S_officinalis-Valencene; pone.0314125.s001.xlsx-S_officinalis-γ-amorphene; pone.0314125.s001.xlsx-Z_officinale-Valencene
Genes (100): HSD17B3, RARA, PLA2G4A, RORC, CES1, PTPN1, NR1I2, AR, SQLE, ADORA1, HIF1A, NPC1L1, PRKCH, HSD11B2, FFAR1, MAPK3, PDE4D, SRD5A1, TNF, PTGS1, FABP5, NR1H3, PGR, PTGER1, PPARA, FNTA, TOP2A, CD81, HTR2A, FABP3, CYP17A1, CDC25A, CCR5, SIGMAR1, NR3C1, CYP2C19, NR3C2, RXRG, RARB, CHRM2, ACP1, BACE1, PPARG, AKR1B10, FAAH, TRPA1, TERT, SCD, PTPN11, CXCR3, TRPV1, RORA, NR1I3, LSS, SERPINA6, RARG, SLC6A4, ACHE, PREP, PTGES, DHCR7, PTPRF, NOS2, ESR1, ADORA3, RXRA, PTPN6, PTPN2, HSD11B1, PPARD, HMGCR, RBP4, CYP51A1, ESR2, CNR2, CYP19A1, ALOX5, BCHE, MAOB, TOP1, CES2, SREBF2, SPHK2, UGT2B7, FABP4, NR1H2, SLC6A3, MGLL, CNR1, SRD5A2, PTGER2, PLA2G1B, CTSD, POLB, CDC25B, FABP1, SHBG, SLC6A2, G6PD, ADORA2A

Column: pone.0314125.s001.xlsx-S_officinalis-Piperitenone; pone.0314125.s001.xlsx-Z_officinale-Piperitenone
Genes (99): CA2, ACE, NPC1L1, PPARG, ADORA3, SIRT2, KCNK2, CTSD, FABP4, ADAM17, CA4, CCR5, SLC6A2, NR3C2, GRM5, MPO, CHRM3, HSD11B1, ADH1C, HTR7, CHRM4, CNR1, CYP17A1, HSD11B2, GPBAR1, SRD5A2, ALOX12, TRPA1, SERPINA6, CTSK, TDO2, PARP1, MAOB, PLA2G4A, ACHE, ESR2, ADH1A, NOS1, RORA, PGR, NQO1, PARP10, FAAH, PLA2G4B, NR1I2, CDC25A, FABP1, DRD4, P2RX7, TOP1, NOS3, AR, PPARD, IL6, MAPK3, TBXAS1, NR1H3, NR3C1, TYMS, SHBG, EPHX1, CHRM1, SRD5A1, POLB, MAOA, CHRNA3, HSD17B3, BRD9, PTPN2, GLUL, TRPV1, PPARA, GLI1, NR1I3, GSK3B, CHRM5, PLA2G4C, CHRM2, CYP19A1, GLI2, METAP1, PRKCH, NOS2, FFAR1, SIGMAR1, PTPN11, CHRNA4, BCHE, SLC6A3, ESR1, CHRNA7, PDE7A, AKR1B10, FABP3, KMT5A, CA1, PTGES, DRD2, BACE1

Column: pone.0314125.s001.xlsx-S_officinalis-Thymol_methyl_ether; pone.0314125.s001.xlsx-Z_officinale-Thymol_methyl_ether
Genes (95): LRRK2, ESR2, THRB, CALM1, EPHX2, TBXAS1, RARG, CTSB, CTRC, ADRA1A, PDE10A, HSD17B3, ALOX12, CTSK, HSD11B1, BRD4, CTRB1, BRD9, IGF1R, MAOB, CYP11B2, GABRA1, NCEH1, GRM4, XPO1, CYP19A1, CNR1, CTSS, SRD5A1, GABRA5, GLI2, THRA, PTGS2, AOC3, EPHX1, OPRM1, TNKS2, OPRD1, ADH1A, CTSL, PABPC1, PTGS1, FDFT1, ALOX15, HMGCR, MPO, HTR1B, P2RX7, CA2, CTSH, CYP2A6, HRH3, ESR1, STAT3, ACHE, CTSF, DRD1, HTR2B, LIPE, KAT2B, MGLL, TRPM8, CETP, FLT3, SLC6A4, RARB, ABCB1, RARA, TTR, ALB, HTR1A, TRPA1, CCR5, ESRRG, ADH1C, CYP11B1, CTSV, DRD5, KCNK2, CHRNA3, CASR, HTR2A, TYR, ALOX5, PDE7A, CTSC, PARP1, CNR2, HTR6, MAPT, PIK3CD, HTR2C, GLI1, HDAC8, CHRNA4

Column: pone.0314125.s001.xlsx-S_officinalis-o-Menthan-8-ol; pone.0314125.s001.xlsx-T_vulgaris-O-menthen-8-ol; pone.0314125.s001.xlsx-Z_officinale-1-O-menthen-8-ol
Genes (100): TACR1, SHH, JAK2, EPHX2, ADRA2C, UGT2B7, AKR1B10, TYMS, CNR2, LIPA, TRPM8, OPRM1, UTS2R, NR3C2, HRH3, NR1I3, PPARA, CA2, JAK1, SLC22A6, FFAR1, CYP11B1, HTR2C, IMPDH2, NQO2, LTA4H, C5AR1, HSD11B1, SCN5A, NR1H4, MAPK8, GABRA2, POLA1, GABBR1, BRD4, SLC6A3, CNR1, TRPV1, SIGMAR1, MTNR1A, GRM5, CYP17A1, PABPC1, TRPV3, PGR, ICMT, DPP4, CYP19A1, CA4, AR, SPHK1, FABP2, PPARD, CA1, CHRM4, HRH4, CDC25B, ADORA2B, ALOX5, DRD2, LRRK2, SHBG, BRD3, TSPO, SLC18A3, NR1H3, PARP1, PTK2B, FABP5, NR3C1, DHODH, ESR1, STK26, OPRD1, CDC25A, TNKS2, EIF2AK1, HMOX1, PTAFR, BRD2, STK3, POLB, FABP4, FABP3, P2RX7, SCN9A, CYP11B2, NPC1L1, KCNA5, GPBAR1, G6PD, MMP13, IDO1, HSD17B2, NR4A1, ESR2, MTNR1B, ADRA1A, PTGS2, OPRK1

Column: pone.0314125.s001.xlsx-S_officinalis-Methyl_chavicolf
Genes (98): KDR, CA3, TERT, JAK1, BRPF1, NQO1, MMP1, MGLL, PRKCA, HDAC8, TYK2, ALOX12, CREBBP, JAK3, CHRNA3, CALM1, PDE9A, MALT1, JAK2, PARP1, TNKS, TNKS2, KAT2B, LRRK2, MET, CYP11B2, SRD5A1, KCNK2, QPCT, CHEK1, USP13, ACE, MST1R, ADH1A, RGS4, XPO1, CA7, NOS2, MPO, NOS3, MMP8, ALOX15, CA13, LTA4H, GRM4, USP10, CYP11B1, IGF1R, TPO, CDC7, ESR1, CCND3, GRM5, ADH1B, ESRRG, AURKA, NUDT1, HPGDS, FLT3, CHRNA4, SIRT2, TYMS, GSR, BRD9, CCNB3, HMOX1, CCNE2, MMP13, PDGFRA, CA5B, CTSL, PRKDC, PARP10, ALOX5, LIPE, NAMPT, ALDH5A1, CYP2A6, BCHE, GABRB3, MAOB, ACHE, CA2, EPHX1, AR, P2RX7, HTT, HSD17B3, NOS1, PDE5A, PDE7A, CTSK, GRM2, NAT1, ABAT, TGM2, SLC6A4, ADH1C

Column: pone.0314125.s001.xlsx-5_Major_with_targets-R_officinalis
Genes (704): C1R, TOP2A, CA2, BRPF1, KDM4E, KDR, PIK3CA, SAE1, CCND1, ADH7, ITGB1, CASP7, CASP2, BRD3, CTSV, CYP19A1, HIF1A, SLC6A4, IL2, GRM2, NR3C1, RELA, HDAC3, CA7, MTNR1B, BRD2, TNNI3K, SCN10A, SLC5A1, IL6, RASGRP1, SLC22A6, MMP14, MIF, LIPA, HTT, SLC47A1, LRRK2, MAPK10, PPARG, MMP9, TBXA2R, ADK, CCR9, MAP3K5, NTRK1, ADRA1B, EPHA4, PARP10, PTGES, ESR2, CISD1, HAO1, OPRK1, BBOX1, CCNE1, PRKCZ, TLR7, MGLL, UTS2R, SHH, CYP1A2, KCNK2, CSNK1D, RORC, PRSS1, RARG, ITGB7, OPRD1, CPN1, PDE4B, ESRRB, PGR, PRCP, ADRA1A, AGTR1, MST1R, RPS6KA5, MPI, GRM5, JAK3, TDO2, GAPDH, PADI4, ALDH5A1, PRKCH, JAK2, CYP26B1, KCNN4, OPRM1, HDAC1, CTRC, QRFPR, GRIN2A, CRHR1, MAPK8, PLA2G2A, TACR2, HTR2A, TYMS, ATP12A, FABP5, TMIGD3, PLK4, ENPEP, HTR6, PER2, YWHAG, RHOA, LCK, GPBAR1, MMP16, CTSB, CA3, FFAR1, CXCR2, PTPN11, DNMT3A, TAAR1, PIM3, PTPRG, LDHA, LYPLA1, IKBKB, ADRA2C, PPARD, CCND3, AKR1C4, MCL1, NR1H3, CPT1A, CA13, GPR84, TGM2, PTGER1, CASP1, ADRA2A, GRIA4, MAPK9, NR4A1, PLK1, KDM2A, GRM1, PNMT, NLRP3, RXRB, SRC, FKBP1A, FNTA, CTSC, ABHD6, TYR, ALPL, CYP2D6, CA4, CXCL8, HSD17B2, KDM6B, KCNMA1, RNASEH1, LTB4R, NOS3, HSPA1A, EGFR, ESRRA, IDO1, PDE3A, RARB, ERAP2, BRD1, HSD17B3, PTPRF, PRMT3, TAS2R31, EIF4H, KDM4A, FNTB, SLC29A1, MAPK14, TGFBR1, ERBB2, GLUL, AVPR2, TTL, LTA4H, FYN, CDK5R1, MAP2, PSEN2, DPP4, CTSK, CHUK, GABRA2, CDC25C, TLR8, AKR1C2, STK3, DHODH, ALOX5, ADH1C, CAD, DUSP3, TRPV3, HRH4, FDFT1, EEF2K, HCRTR1, SCN2A, TRPA1, PPP1CC, GPR55, G6PD, PDE11A, CCR5, RXRA, FABP2, QPCT, HTR1D, KCNE1, SPHK1, TACR1, IGFBP5, SRD5A1, TSPO, BCHE, BRD9, POLB, PREP, VCP, AKR1C1, CTSF, NISCH, LSS, PGGT1B, HTR2C, HSD11B1, CHRNA3, DNTT, HSP90AA1, GABRG2, KDM1A, ALB, DHFR, NR3C2, SIRT3, MMP13, HLCS, FLT1, CACNA1B, TTR, PTGS1, KCNN1, PIK3CG, CETP, KMT5A, HDAC6, ADA, HTR1A, NPY2R, HRH1, RAP1A, PRKCB, EPHX2, ANPEP, NR1I2, PRKCD, FDPS, PTK2B, KCNA3, IGF1R, GPR18, NUDT1, CES2, CYP3A4, KCNN3, FTO, NCEH1, EZH2, CDC25A, TNNC1, KIT, CREBBP, PLA2G2D, IMPDH2, ACP3, EPHX1, ACHE, F2, GABBR2, NR1I3, PTGDR, GBA1, DHCR7, INSR, NQO2, STK26, TRPV1, FADS1, ADRB3, HPGDS, GRIA2, PLA2G1B, GSR, CHRNA4, CYP27A1, PPM1B, GLI1, SIGMAR1, PIK3CD, CYP2A6, CHRM3, PDE9A, NOTUM, DRD3, PLA2G4A, HDAC5, BCAT2, CDC25B, LDHB, PNP, NPC1L1, KDM4C, DRD2, EP300, EGLN1, CXCR3, PDGFRA, MTNR1A, CD38, USP10, MMP1, PARP2, CA14, GCGR, ADRB1, SELL, CCR4, PADI1, PTGER2, KIF20A, PIN1, CHEK1, UPP1, AR, MMP8, MALT1, CA5A, F2R, CTSD, KIF11, CLK2, ADORA1, GPR88, RASGRP3, ABCB1, TNF, RBP4, YARS1, S1PR4, PBRM1, DUSP1, CYP11B1, AKR1B10, GCK, PTPN6, PLA2G7, SPHK2, GABBR1, OPRL1, HDAC7, NAAA, DRD5, ADH1B, METAP1, SCN9A, ADH4, ADRA1D, KCNJ11, GABRA3, P2RX7, F2RL3, GRIN2B, VCAM1, RORA, CCR1, SLC6A2, RPS6KB1, TRPM8, PPARA, CAPN1, ADCY10, ACE, AKR1C3, HCRTR2, SLC7A11, KAT2B, IL6ST, MPO, SREBF2, EGLN3, EIF2AK1, RARA, HSP90AB1, CYP51A1, BRS3, MC4R, FAAH, AURKB, REN, HDAC9, ASAH1, PADI3, MAPK3, ALOX12, MAP3K14, S1PR2, PTPN2, HSD11B2, HMOX1, GRIN1, PIM1, DRD1, RPS6KA3, FLT4, MAPKAPK2, PTPN1, ADAMTS4, KMO, ABCG2, CACNA2D1, TERT, CYP11B2, PLA2G6, PTGIR, CD81, STAT3, GLRA1, BDKRB2, P2RY1, XPO1, KCNJ5, RORB, CCNB3, MAP2K1, CYSLTR1, PAOX, ADAM17, PDE4D, OXTR, PAM, PTGER4, CDC7, ALDH1A1, IGFBP3, TPO, ALOX5AP, MME, C5AR1, DAO, HNF4A, ICAM1, HTR1B, PRKDC, KCNA5, HTR2B, KCNN2, FOLH1, UQCRB, F3, KCNH2, SLC5A2, NR1H4, CLK1, POLA1, S1PR1, CYP26A1, MMP3, CTRB1, CASR, SLC18A3, NPY5R, CASP6, CA1, FABP1, PRKCG, GALR3, TNKS, SNCA, CNR1, CES1, CHRM1, BRAF, ACP1, PTGFR, ROCK2, DCTPP1, SRD5A2, PTGDR2, TLR9, GRM4, BCL2L1, ADRA2B, SLC18A2, ABL1, FEN1, SLC6A3, PIK3CB, RGS4, TUBB1, LIPE, CEL, PAK1, MAOA, CYP2C9, GABRA1, PDE5A, NOS2, PTPRC, NQO1, SIRT2, VEGFA, TTK, ALOX15, FABP4, PLA2G4C, ABAT, CHRNA7, ADORA3, AKT1, PLA2G4B, GABRB3, CCNE2, HSD17B1, DNM1, CSF1R, RIPK1, SELP, PYGL, ESRRG, PTGS2, S1PR3, PDE7A, CASP8, METAP2, FLT3, HDAC4, HDAC8, SLC10A2, PADI2, SHBG, PARP1, PIM2, GLI2, JAK1, HTR7, F10, SELE, TYK2, PTPN22, FGFR1, PDE10A, PANK3, GABRA5, KDM3A, CNR2, MDM2, BRD4, GRIK1, HMGCR, THRA, TDP2, CHRM4, ESR1, HTR3A, EPAS1, ICMT, CYP17A1, STS, USP13, F7, NOS1, HDAC10, AOC3, TNKS2, PTGER3, BACE1, CCR2, CAPN2, HDAC2, ABCC1, CYP2C19, CA5B, PDE7B, GPER1, HDAC11, ADORA2B, SCD, MAOB, TOP1, MAPK1, DAPK3, AMPD2, SLC5A7, GRK2, JUN, GC, NOD1, MB, NEU2, ALK, HPRT1, VDR, CDC45, EPHB3, PRKCQ, NOX4, MET, MCHR1, MAPT, CA12, MMP12, ABCC9, PSMB1, TBXAS1, PTK2, CCNC, BCL2, DBF4, ELANE, ATIC, CSNK2A2, HCAR2, CDK1, PRKCE, GSK3B, MSR1, CHRM2, AKR1B1, CBR1, CLK4, ECE2, AURKA, APP, PDE2A, LYPLA2, PLAU, HRH2, SCN5A, AHR, SQLE, NR1H2, ADORA2A, F13A1, SLC6A9, AMPD3, RNPEP, UGT2B7, SLC16A1, ALDH3A1, EBP, CTSL, SERPINH1, CHRM5, PABPC1, ITK, CASP3, MMP2, CSNK2A1, CTSS, SERPINA6, TNK2, RXRG, CA6, NAMPT, MKNK1, CALM1, CDK8, CYP24A1, SLC13A5, PTAFR, S1PR5, THRB, RET, PRKCA, PYGM, IDH1, TYMP, NAT1, AVPR1A, EDNRA, PTK6, CDK9, SLC22A2, PSMB5, CA9, ADRB2, FABP3, CCR8, CTSH, ADH1A, DRD4, CDK2, ALDH2, HRH3
